Paper: PMC7522435
Source: Rummagene, which extracts columns of genes from supplementary tables. Genes are given as human symbols even where the study used another organism, and not in the table's order.

Column: cia-15-1779.nxml--Gene
Caption: up- and down-regulated DEGs and top 10 up- and down-regulated DElncRNAs were shown in **Tables 2**  Top 10 Up- and Down-Regulated DEGs in Male OsteoporosisHBBDAAM2KRT1IL18R1HLA-CIFIT1PFKFB2SIPA1L2WLSIL1R2HLA-DRB5FOLR3TMTC1PSMG4HBG1LTFHBA2HBA1RPS26GM2A
Genes (20): DAAM2, FOLR3, GM2A, HBA1, HBA2, HBB, HBG1, HLA-C, HLA-DRB5, IFIT1, IL18R1, IL1R2, KRT1, LTF, PFKFB2, PSMG4, RPS26, SIPA1L2, TMTC1, WLS
